Source: Rummagene, which extracts columns of genes from supplementary tables. Genes are given as human symbols even where the study used another organism, and not in the table's order.

Genes (451): SLC35H1, ZBTB7B, HYOU1, PKM, EGFL7, TNPO2, RPS28, VPS8, GALNT16, MRPL48, CNOT6L, MAT2A, UBC, HBG1, IGFBP1, EPHA2, ADAT3, NR2F6, CPOX, YIF1B, RPL39, FN1, ASPNAT, CAPNS1, EEF2, LENG8, TUBA1C, ZBTB25, RABGGTB, RMDN3, PNCK, CBS, FASTKD4, ZNF276, RPS6, COL27A1, TMEM259, TBC1D2B, SEPTIN5, PTK7, STK11, GAB1, DAZAP1, DAPK3, CES1, BRD9, GTPBP4, ACVR1, MC1R, PPP2CB, CEMP1, GNL3, EEF1B2, CDK8, RCC1, CXXC1, TTYH3, DNAJC5, AGPAT4, SPAG7, ANXA11, ROCK2, PYCR1, MFSD12, SNRPA, PHF19, SPPL2B, C3, GLUL, TMEM248, FBXO30, SACK1A, RPLP2, SLC2A1, YWHAE, ATP2A3, MYH9, TRIM28, NAP1L1, OAZ1, SEC61G, NUCB1, HNRNPAB, NAMPT, ARL6IP1, COL9A3, ISYNA1, RPL18, PKP4, AHSG, H4C8, RPL35A, CHTF18, MARK2, SNRNP70, ZNF692, WDTC1, TMEM107, NUP210, DNM2, KIF18B, PIEZO1, LDB1, COX7C, ACTB, B4GAT1, GOLPH3, UQCRH, RPL13A, RNF128, MTCL2, CHD4, ZNF512B, ELOVL5, PIGH, SDR39U1, ANKRD30BL, ANGPTL8, TELO2, SDF2L1, CD81, TFRC, APEX1, AKT1, CEMIP, ATP6V0B, UBAP2, SIAH1, APOA1, ASPSCR1, TMC6, CRLF1, WWP1, PRDX2, ALDOA, LRPAP1, ANKRD28, PAX8, TULP4, AKT2, KCNH2, FBRSL1, NELFB, ZNF251, RPL23, RBMX, EIF1, FLVCR1, ZNF43, YPEL3, SRRM2, FAM76B, RPL17, YY1AP1, RPL32, FBL, RNF168, FADS3, VEGFA, TAOK2, CLCN7, CAP1, APOB, EPS8L2, PGK1, ANAPC5, LAMA5, RPS3, BSG, ACAP3, STRN4, DYRK1A, A1BG, SERPINH1, AGRN, FAM53C, MANF, SLC1A5, SAP25, DUS1L, LGALS3BP, ALDOC, FUS, LUC7L3, RRP1, OTUD5, PLEC, SLC39A4, TXNDC5, GNAS, EID1, TAF1D, PLEKHH3, ZFHX3, UBE2G2, PCSK9, TCP1, CEP43, COX7A2L, TMEM37, GGA2, UNKL, IDUA, RACK1, GAA, TRA2B, CYBA, NKX2-3, EEF1D, RPS13, PPP1R3E, TF, ARL6IP6, TGFBR1, FAM20B, GCLM, SH2B1, NKX3-2, MFHAS1, RPL8, RPS2, SLC2A14, SPN, INSIG2, KLHDC8B, PTP4A1, AMBP, CHCHD7, HBP1, RBM14, GSN, MFGE8, VTN, RHEB, CDK5R2, SLC3A2, PFKL, INTS11, CCDC183, HMGA1, NAA15, ITIH3, RPL7A, CAPN1, E4F1, TTLL3, RTN4, EEF1A1, HNRNPA2B1, MAPK8IP3, CYC1, RPL23A, PSMB4, SENP6, RPS6KA1, FOXJ3, KSR1, SEMA4C, PTPRF, PKLR, HSPA8, PLXNB1, A2M, PGGHG, RPS11, GANAB, DCAF1, RNF187, SREBF1, TLE5, DCXR, GUK1, SLC16A3, SIM2, SLC2A4RG, FASN, NT5C3A, TICAM1, MGAT5, HBE1, SEPTIN9, FOSL2, SERPINE1, UBE2J2, MICALL2, GLRX5, SOX12, COMT, DDX39B, HNRNPH1, RPS16, YWHAZ, FLCN, STK25, PA2G4, ELOF1, NXF1, ZNF281, RPL10, AHNAK, RNASET2, USP38, COA6, NCLN, INSIG1, NARF, RNF166, SLC39A14, CKB, PHB2, TMEM141, CTDSP1, SREBF2, TXNRD2, RPL13, ERGIC3, IER3, SRSF5, RPL36, SMARCA1, GLG1, DLK1, RBBP6, USH1G, VPS28, NKTR, ZFTRAF1, PLEKHF2, RPSA, SLC6A8, BCR, HDAC7, CES2, COL18A1, BRD4, PPP2R1A, TTI2, NFE2L1, XRCC3, SLC26A6, MAX, VAMP2, OBSL1, SERPINA1, P2RY11, TCF25, ARFRP1, CKAP4, INPPL1, DIDO1, CCDC91, SPG21, CCDC9, MCL1, XPO6, C21orf58, DENND1B, APOE, BAG6, LSM7, SLC25A39, RNF44, SLC39A3, ATXN2L, CLTC, RPS7, DKC1, DDX5, NOP53, EIF4A2, DGCR8, NDUFB11, PSAP, LRP1, RPS20, RPL5, PLOD1, PCYOX1, CDV3, NDUFS7, MTA1, GGCX, GPX4, C20orf144, P4HB, SDF4, APC2, TAB2, C1orf216, WAC, GAK, SQSTM1, EIF3L, MIIP, AMDHD2, USP14, GADD45A, HCN2, PRKCSH, KIFC2, EIF6, PRPSAP1, PNN, ARID1A, GRIPAP1, RALA, ESRRA, MFSD11, CPE, H1-10, BCL7A, TKT, SPHK1, CHPF, BAZ2A, APOA2, ALB, RNF149, LEPROT, CNNM3, NUMB, YTHDC2, SURF4, C2, EIF4G2, UNC5B, POLR3E, ANO9, RPL4, MST1R, RPL3, DDHD2, SKIC2, DENND4B, FSD2, GPI, C2orf72, LASP1, NR6A1, RABL6, CHD2, GP1BB, SIRAL2, GLDC, CEBPD, GPC3, UBALD1, RPL21, NACC2, STXBP2, H3-3B
Column: 41598_2019_47552_MOESM2_ESM.xlsx-E_bound_RNAs-Gene_name
Caption: As indicated in Fig. **1**  Suppl. Table 1

Genes (148): NUP210, SOX12, CKB, SLC1A5, EEF1A1, ATP2A3, RBM14, MFHAS1, MST1R, RPS6, HNRNPH1, ANKRD30BL, GALNT16, USP38, HBP1, DDX39B, RPL39, ALB, DGCR8, APOA1, DCAF1, RPS20, GNL3, BAZ2A, AGPAT4, SRSF5, ACTB, TF, UBAP2, RBMX, RPL13A, EIF4A2, PGK1, ANKRD28, SLC26A6, NR6A1, TRIM28, TXNRD2, STXBP2, RNASET2, RPL23A, USP14, ALDOC, NOP53, AGRN, LASP1, ASPSCR1, BRD9, RACK1, AHSG, ACAP3, FSD2, ZFHX3, TTI2, TMC6, APOB, ZNF692, FUS, TAF1D, GLUL, P4HB, FAM20B, SIM2, TKT, RPL21, CNNM3, OAZ1, PHF19, NAMPT, RPSA, NKX3-2, SERPINA1, FASTKD4, UBE2G2, CAPNS1, USH1G, UNKL, MICALL2, CDK8, RALA, COX7C, SPPL2B, RPS11, ASPNAT, LENG8, PHB2, MAT2A, HNRNPA2B1, SNRNP70, DKC1, AKT1, ROCK2, PFKL, RABGGTB, MC1R, DLK1, STK25, RPL7A, AMBP, XPO6, YPEL3, EIF4G2, FLCN, SLC39A14, GADD45A, PPP1R3E, A2M, FN1, KIFC2, GGA2, BSG, RPL3, FOXJ3, RNF149, VEGFA, NFE2L1, LUC7L3, RPL13, CHD2, ELOF1, MFGE8, RPL4, DYRK1A, TXNDC5, GPI, EEF1B2, LRP1, EEF2, RPLP2, CYC1, RPS13, B4GAT1, ARFRP1, RPL17, DAZAP1, ZNF251, GAK, MAPK8IP3, RPL32, TTLL3, HSPA8, TMEM107, APOA2, GPX4, NAP1L1, YY1AP1, H3-3B, COMT
Column: 41598_2019_47552_MOESM2_ESM.xlsx-F_at_least_in_2_experiments-ID
Caption: As indicated in Fig. **1**  Suppl. Table 1

Genes (1495): IMPDH2, PACSIN3, MYO18A, THOC5, SRSF1, SRP9, RIOX1, PDLIM5, EIF3F, RPL18A, PCBP1, EIF4ENIF1, ZNF598, AKAP17A, ZC3H11A, UNK, UBL5, CLINT1, WAC, MTREX, REEP4, XPR1, VCP, FAM120A, WDR33, MRPS16, SAP30BP, EXOC2, UACA, TMEM209, KCTD10, SVIL, RPS27L, PLEC, BRIX1, POLR1F, CMTR1, DOCK7, AURKB, KHSRP, USP54, WDR82, RPA3, RPAP3, CD2AP, NCBP2, MARCKSL1, LUC7L2, ECD, RBM27, EIF3E, TTC33, H1-5, H1-10, RPL14, ITCH, SAFB2, KIAA1671, FARP1, POLR1B, PAIP2, EPB41, AP2A1, NOS1AP, SHOC2, ESF1, SRSF2, WTAP, PALM, CAPZB, RBM17, FKBP8, RABL6, POLR2C, G3BP1, LLPH, PGAM5, DSG2, PYCR1, CWC27, POLD1, HNRNPA0, IRF2BP2, EBNA1BP2, DDX46, SRRM2, FAM76B, TXN, CCDC86, ARRB1, PDCD2, CKAP4, NEFL, PHF5A, MATR3, GPATCH8, SAC3D1, PRKCH, AGGF1, RUVBL1, EGLN1, RFC2, NOL6, ZBED1, CALD1, PNKP, UTP18, ARL6IP4, SREK1IP1, AP2A2, STEEP1, HADHA, LIMCH1, ZGPAT, CDC73, GNL3L, UTP14A, U2AF2, PALM2AKAP2, FLOT1, FSAF1, SNRPC, MRPL47, YBX2, HSP90AB1, PCID2, PRKDC, SNRPD2, RAP1B, PHB2, MIF, SF3A1, BLM, RPS15, RTTN, MRPL39, SLFN11, RPA1, PTPN14, RC3H1, RBM5, CMSS1, GOLGB1, RPL23, SNU13, TAF2, UPF2, RFC4, CTNNBL1, PAF1, EXOSC3, VARS1, IRS2, CCDC12, RIOK1, C5orf24, EIF6, LSM7, EEF1D, ZNF207, HNRNPH2, ZCCHC9, RBBP7, FIBP, DNAJC21, ETF1, POLR2A, NOL9, TRIM21, RSL24D1, TCOF1, SLX9, HNRNPDL, SPOUT1, FBLL1, SRSF5, PUM1, TIA1, CC2D1A, FRA10AC1, PATL1, TPM3, GTSE1, ADNP, RPL19, LANCL2, GPATCH1, TCL1A, NRDE2, SF3B4, ZC3HAV1, FLNA, EXOSC4, SKIC2, PPP2R1A, CAAP1, ALYREF, SF3B5, EIF3I, JCAD, SNIP1, PELP1, TNRC6B, DNAJA1, MRPS22, API5, YTHDC1, HADHB, RPL24, RPS3A, PARP1, FAU, JMY, RAP1A, DGKE, PALLD, YBEY, CFL1, RPS16, PTBP1, DDX21, FNBP4, RPL9, SSR4, AP3D1, EIF2B3, MRPL11, STON2, DCAF7, CCT2, ATP5F1A, MYH14, P4HB, DDX41, ENO1, SAP18, TFB1M, RFC3, MYO1E, MRTO4, RPAP2, RBM26, MSH6, MTHFD1, DDX42, SNTB1, WNK1, FUBP3, EPB41L2, DDX18, PTPN11, WDR46, UGT8, RPL34, PIH1D1, SFPQ, MRPS2, USP7, RBM19, IRF2BP1, RPS27A, RANBP9, TOP1, DCTN2, RRM1, BUD23, AFG2B, TIMM8B, SRRM1, AMOT, MAEA, RPA2, YWHAE, CLASP2, PARK7, GSTZ1, MTHFD2, DNAJC17, YLPM1, TNRC6A, RBM7, RPS28, TSSC4, DDX56, WDR77, POLA1, VANGL1, CCDC47, IK, THOC6, LSM5, CNOT3, RPL18, KRT18, POLR2G, RACGAP1, SNRPF, LARP7, KRI1, WDR75, DBR1, AKAP9, ZC3H18, SMC1A, ITPR3, MYO1B, MAGED1, CACNA2D1, EMC7, SNRPA, AGAP3, ABCD3, WWP2, CELF2, CPSF7, RPF1, HNRNPA2B1, CELF1, GOLIM4, PAK1IP1, EIF4A3, SORBS3, CFAP20, FRYL, KHDC4, BOP1, HSPD1, DSC2, TRA2A, QKI, PRMT1, GPKOW, LSM8, DAP3, DPY30, PIP4K2A, DAZAP1, POLR2F, EIF3L, RBFOX2, SUPT6H, UXS1, CIRSR, NAP1L1, RPS7, RPRD1A, DNAJA3, LRRC59, XRN1, DKC1, CAVIN1, MRPS21, PSPC1, DHX8, CDK2, ISG20L2, HSPA1A, METTL3, XTBD1, METTL14, GOSR1, ACTR1B, HSPA8, RPS11, DHX34, XRCC1, FARP2, AGTPBP1, TMEM33, MRPS10, STRAP, ILF2, DHX15, POLR1E, PPP1CA, CACTIN, DHX35, MYO5B, ELOF1, CCNB2, ERCC3, CSNK1D, GTPBP1, ERAL1, ZC3H13, GRWD1, RRP1B, RPL30, KRR1, ARGLU1, PPWD1, AURKA, PNN, ZMAT5, RRAS2, SRSF11, LYAR, CTTN, CSNK1A1, ZDHHC5, PURA, FARSB, C1orf226, NPM3, DDX47, RBM28, MYBBP1A, HSD17B4, SCAF1, GIGYF2, MRPS6, FYN, EXOSC9, LRRC47, SMU1, CPVL, RAD50, EIF3J, PDCD11, PRP4K, LSM3, CENPV, NKAP, NOP56, SLC25A3, POLDIP3, AAR2, TP53, JUP, NHP2, RPL3, CPNE3, CPSF2, NEK7, RPS29, TC2N, ZC3H14, DNAJA2, TKT, IRAK1, CWF19L2, AKAP8, DDX49, POLRMT, NLE1, POLR2E, NVL, NPM1, NUP42, ATP2A2, NOP53, INA, MRPS11, SRSF9, HNRNPH3, NOM1, PTBP3, EIF4G3, RPL27A, CDK9, TRIM28, YJU2, RPS24, TUBB2A, RTRAF, BYSL, PPIL4, DBT, CAPRIN1, TAF4, SRSF7, ZFP36L1, LARP4B, CHMP1A, ASPH, SRP72, MTDH, PRC1, EXOC3, EEF1A2, NUDT16L1, NOSIP, EIF4E, CDK12, SCML1, SZRD1, MCM5, RPS20, STK38, PPP2R2A, ACTG1, MRPL41, PLK1, FXR2, NME4, DHX57, TECR, ACP1, ABLIM1, LDHB, DIS3, MRPL15, EMG1, GEMIN5, KLC1, PABPN1, RPS6, C8orf33, DIP2B, BASP1, ERBIN, PPIA, TTC8, CDC40, DLD, HELZ, SLBP, RBMX, PTPN13, NUMA1, VDAC1, EPB41L3, PRRC2B, SAV1, ILKAP, PRDX6, RAF1, RIF1, SRP14, CLPB, MRE11, CCT3, CCT6A, YIF1B, CCNL2, YWHAQ, LIMA1, AP2B1, AIMP2, SRM, AATF, BCAS2, EMD, EIF2S1, SRPK2, PRPF18, ATXN2L, PRRC2C, MAP7D1, CNOT2, LAS1L, LEO1, CRKL, MYH9, NOP58, THOC7, RRP1, PIP4K2C, RPS13, RALY, XRN2, ASCC3, SDHA, RAI14, RPS4X, MRPS5, MSI1, GTF2F1, RNPC3, PA2G4, NUP50, PAK4, FBL, CDC5L, DSP, GTPBP4, CPSF3, MAP1B, CWC15, TMOD3, HNRNPC, RPL6, RAVER1, KNOP1, KLHL2, GAPDH, GART, PCNA, ATP5F1B, SNX11, KPNA2, AKAP8L, RRP12, CEBPZ, DYNC2I1, PARN, XRCC6, MEPCE, EIF4E2, CNP, HNRNPR, IMP4, CACYBP, MYEF2, CHERP, DDX10, EXOSC10, EIF3A, MRPL23, SRFBP1, UBTF, KCTD5, AIFM1, NSRP1, UTP20, SCRIB, RPL38, KHDRBS1, PES1, PRPF38A, SAFB, NOP2, SF3A2, MRPS14, DEK, POLR1A, WDR74, MFAP1, RPS21, MRPL45, LIN28B, ZNF638, INPP5K, TOP2A, PPHLN1, CIRBP, DDX39A, SLC4A1AP, RACK1, PRPF38B, NOLC1, VDAC3, TRIR, MRPS28, MPHOSPH10, SHMT2, GNAS, PKP2, HIGD1A, TCERG1, AQR, PRPF8, PHRF1, TARDBP, SLC25A11, CAMSAP3, MAP7, RPS18, TAF10, SKIC8, SNTB2, SERPINH1, FKBP11, AFDN, TUFM, ADAR, TSLIG2, SARS2, NOL7, PTCD3, PRCC, NXF1, ACAT1, CCT5, PKM, CCDC97, RRP36, TIAL1, ABT1, FLOT2, TRIM26, UTP15, HNRNPU, DRG1, EXOSC7, AP1M1, HSPA2, CSNK2A2, TOMM20, RBM10, EXOSC2, RPL35A, TRAP1, SNRPD3, KIF14, PRPF40B, SF3B1, PDCD5, C19orf47, PHGDH, KPNA3, LUC7L, SCNM1, DIMT1, TSLIG3A, VDAC2, GEMIN7, HEATR1, CD2BP2, NCOA5, CNOT1, PRPS2, PPP1R12A, PAXBP1, CORO1C, CCNB1, SNRPA1, GTF2H1, NUP153, YBX1, RRP8, CLNS1A, RBM15, UTP25, FAM32A, USP39, LSM6, RIOK2, H1-3, EEF1G, ZFR, DDX50, RPN1, PPAN, PDCD2L, DHX29, SNRNP27, TOE1, IGF2BP1, SMC4, RPL28, LLGL1, EIF3H, PTBP2, RPL7A, MRPS25, UTP4, HSD17B12, VANGL2, SQSTM1, YBX3, GPC4, UQCRC2, THOC2, RNF20, TAGLN2, EIF2AK2, HNRNPH1, WBP4, BCKDK, NOP16, G3BP2, TBL3, FBRSL1, GNL2, ZNF622, SMNDC1, WBP11, REXO4, SMG5, RPF2, CCNT1, DARS1, SRSF8, NUP98, HNRNPK, BMP2K, RMI2, POLR2L, POLR1H, PIP4K2B, EIF5B, CBX3, SFSWAP, RNMT, SRSF6, DPYSL3, UTP3, SMC2, SDAD1, SYNCRIP, DROSHA, CCT8, RPRD1B, RPL32, ELAVL1, NAA10, MRPS35, TFIP11, MAP4, TJP1, RECQL5, ZC3H15, LARP1, CHD4, DDX24, RPL7, ADD1, SRRT, TIMM13, WDTC1, ADD2, MCAT, MRPS12, RRS1, SNAP23, RPS3, RPL23A, CBR4, CPSF1, ZCCHC8, HSP90AA1, RFC5, UHRF1, SF3B6, PKN2, RPL21, MRPS34, EIF3D, RPL13, RNGTT, PEG10, IVNS1ABP, HSPBP1, LRPPRC, TUBB, TRIM27, SNRPE, RBM14, JPH1, TFAM, MRPS7, CTR9, ZNHIT2, MRPL3, LENG8, PUM2, STRBP, ACTR2, DCAF13, FLII, FOXK1, GRSF1, MRPS23, WDR36, PIN1, PPP1R8, CHTOP, RTCA, C9orf78, ILF3, CLK4, NOC2L, MRPL24, DDX5, EAPP, BUD31, CDC42EP1, SMG7, U2SURP, EPB41L5, CCDC137, NBN, MIA3, FTSJ3, RAP2C, ENY2, PPP1CC, DENND5A, WDR70, MYCBP2, SACK1D, DYNC2H1, PUF60, MCRIP2, CTNNA1, ME2, DGCR8, DNTTIP2, PKP4, ALKBH5, ZC3H4, EIF3G, DCLK1, DNAJC2, LYN, EXOSC6, PHF6, EIF3B, CRNKL1, UTP6, KIF11, CCAR1, ESS2, SMARCA4, RBM3, TIMM50, SERBP1, CGN, CSK, RAB11FIP5, MEX3C, PLEKHD1, RPL7L1, ZMAT2, ESYT2, RBM4B, AP3S1, RPRD2, PLEKHF1, POLA2, TRMT1L, SUPT16H, MPHOSPH6, FARSA, UTRN, MRPS31, GPATCH4, RBM25, SEC16A, RCC2, RPS2, RPL10A, SRPK1, FUBP1, CNN3, RPS19, POP7, P4HA1, YWHAH, CCDC59, RANBP1, ATXN2, WDR3, MEX3A, SART3, ZNF326, HEXIM1, H4C1, NELFE, GADD45GIP1, RPS12, DIDO1, RRBP1, GPALPP1, BUB3, SCAF4, PWP1, COPRS, NOC4L, SNRNP70, MCM3, RRP15, RPL10, SSR3, RPL13A, HNRNPA3, COIL, CRTAP, SH3GLB2, CBLL1, GNL3, YTHDC2, EHD4, PDLIM7, RBM15B, DHX30, PWP2, SPTAN1, PRDX1, TRAPPC10, EWSR1, KPNB1, BAIAP2, STIP1, LBR, PSIP1, IDH3B, NONO, HSPA4L, SRSF3, ACLY, PLOD1, SPIN1, RBM4, RPL12, LRCH2, DHX33, SRSF10, NAMPT, GPATCH11, EXOC4, SUPV3L1, CSDE1, RTF2, MACROH2A1, RBM8A, WDR43, LUC7L3, YME1L1, ENAH, RPL27, PRPSAP2, TMOD2, ARHGEF2, AURKAIP1, MCU, EIF4G1, NKRF, MYL6, NUDT21, ACTR1A, WDR45B, USP36, DHX9, RPS5, HNRNPUL1, EXOC1, CSTF3, ERH, MDC1, PPP1CB, SRPRA, CAD, FMR1, FASN, RPL29, NIPSNAP1, EDC4, MYO6, RARS1, STAU2, LTV1, DNAJC8, APOBEC3C, HNRNPAB, YJU2B, RPL5, MRPS26, SF3A3, ISY1, ADD3, NCBP3, TRIOBP, LARP4, POLR2K, KPRP, DDX52, HCFC1, RPS27, NSA2, IMP3, TCAF1, TCP1, HTATSF1, ATXN10, DHX38, GLYR1, ABCE1, EIF2A, MAP2K7, SART1, AFG3L2, CCDC124, DYNC2I2, NFKBIL1, PNO1, EIF2S2, RCN2, GPRASP2, MDN1, SUMO1, LRRFIP2, LSM2, SAPCD2, RBM34, TPP2, HSPA9, MTMR6, HSPA5, POLR1G, EDC3, PRPF19, POLR2I, NIP7, LEMD3, SON, ATAD3A, CSTF1, PYM1, ZC3H7A, RBM20, BRD9, RPS14, LIN7C, TUBB2B, PRPF6, DNAJC10, TAF15, POLR2H, TMA16, MPRIP, SENP3, SPTBN2, CWC22, PYCR2, MORF4L1, EXOC5, DCD, PGAM1, TARBP2, MTHFD1L, DNAJC7, NOB1, CKB, RPL35, HNRNPD, TSLIG3B, RPS23, AKAP1, RDX, FIGNL1, POLR2B, CPSF4, GTF2F2, HNRNPF, ELOC, MRPS9, SNRNP48, NCOA2, PRPF3, THOC3, SAMHD1, SREK1, RPS9, GTF3C5, SSRP1, TAF1, TIMM8A, DPM1, SNX9, MRPS18B, NPAS4, TSR1, MCM7, EEF2, CLPX, RNF40, AP1G1, RBM42, STT3B, MRPS15, EXOC6, ACIN1, RPS15A, RP9, SLC25A1, ATP5F1C, TEX10, CDPF1, GCN1, WDR6, RPS19BP1, VAPB, RPL17, CCT4, NCBP1, SCAF8, RPLP2, HACD3, KIF2A, MRPL19, HAX1, RPL31, IGF2BP3, RPS25, IRS4, SGPL1, HNRNPM, GIT1, SYCP1, PAICS, SUGP2, DDX6, HNRNPA1, FAM168B, CDK1, RSL1D1, PHB1, FXR1, RPL11, TMPO, SCAF11, NUFIP2, EXOC7, TXNL4A, XAB2, VKORC1, NGDN, TMEM201, MRPL48, PRPF4, SLU7, RPS8, ZBTB1, PPIH, SUB1, SNW1, RAB35, PUM3, DHX16, ABCF2, CLK3, PPIL2, MRPS24, CSTF2, STBD1, N4BP2L2, LMNB1, HSPH1, CWC25, TFCP2, DDX27, MAK16, BAG2, DDX1, ACAT2, PUS1, SF3B2, ZNF385A, EIF4G2, NUDC, CSRP2, MOV10, PPAT, VIM, ALDH18A1, TMTC3, CASC3, CSTF2T, DDX20, SNRPD1, CCDC9, NUP155, PAWR, U2AF1, DARS2, PPM1B, BPI, PLRG1, COPA, PRPF40A, CSNK1E, LEMD2, CCAR2, SNRPB2, NKAPD1, ZNF830, SYF2, CLK2, HMGA1, MKI67, TJP2, CPSF6, RBM38, CDK5RAP1, RBBP6, ZNF346, NOL12, NOL10, RNPS1, TRA2B, RRP9, ZCCHC17, SF1, MYH10, TSPYL1, CCDC18, ATP5PO, DDX23, GOLM1, SURF6, UBA52, RPL22, EFTUD2, C2CD5, ACAD11, NUMB, RBBP4, CDKN2AIP, KEAP1, LMO7, C1QBP, MYO1C, ALDOA, MRPL14, YTHDF2, MKRN3, GPANK1, CCT7, SLTM, NCAPG, CEP70, PPIB, RSRC1, PAIP1, RCL1, PCM1, PARD3, MCM3AP, NOP14, TAF8, KHDRBS3, BCLAF1, COLGALT1, CHAF1A, EFR3A, BMS1, PRKCI, TDRD3, NSUN2, DDX28, CLASRP, WRAP53, MKRN2, SSB, SH3GL1, TUBA1C, POLR1D, ELP1, CTNND1, RPL4, HSPA4, SMC3, HDLBP, SNRNP200, SEPTIN9, ACTB, RAB11FIP1, WDR18, PRMT5, TPI1, FHL1, EIF4B, DHX36, RSRC2, EXOSC1, SNRNP40, PNISR, TBL2, SF3B3, RUVBL2, PDF, SLIRP, EEF1B2, TRIM33, HP1BP3, TK1, NKTR, PRRC2A, SAMD4B, CCNL1, TRMT112, FYTTD1, WDR83, CWF19L1, HNRNPL, CABLES2, STUB1, CSNK2B, MAGOHB, RPL8, FRG1, OGDH, RAE1, EEFSEC, NUCLEOLIN, NUP107, RTCB, MRPS33, MRPL46, TSFM, FIP1L1, XRCC5, DDX54, BUD13, SLC25A5, THRAP3, PQBP1, GMPS, GSK3B, PRKAR1A, ZC3H7B, MRPL12, CLASP1, SURF4, HOMER1, NUP205, PRDX2, RBM6, TUBB8, IQGAP1, CEPT1, VIRMA, EIF3K, IGF2BP2, SUGP1, LSM14A, RBM33, RPL37A, RBMS2, UBAP2L, H1-4, P3H1, LSM4, HSD17B10, DDX17, USP10, UTP11, MCRIP1, POLR1C, GTF2B, SEC61B, NAT10, NOC3L, DBN1, SRSF4, EXOSC8, NIFK, MYO1D, NIPSNAP2, UPF1, FUS, RBM22, KTN1, RPL36, RPL15, LARP1B, CNBP, RRP7A, CFL2, PABPC4, RBM12B, FTSJ1, SND1, ZFP36L2, CDK5, DHX37, KIN, EXOSC5, PLEKHA7, EIF4A1, SPTBN1, CNOT10, PDCD7, AP2M1, SETD2, KIDINS220, LIG3, PRPF31, ZRANB2, SECISBP2, SNX18, CHCHD1, SDE2, STAU1, RER1, SEC62, PCNP, PPIE, TARS2, WDR1, KIF5B, PPIG, ABCF1, MLF2, LSM12, THOC1, C1orf35, DHX40, SEC22B, NBR1, RO60, HUWE1, ZCCHC10
Column: 41598_2019_47552_MOESM3_ESM.xlsx-data-Unnamed_2
Caption: Since AATF had been associated with other nucleolar proteins before**2**  Suppl. Table 2

Genes (157): RPS9, RPS20, UTP14A, RBM10, NOL6, RPL13A, RPL8, GTPBP4, RSL1D1, PRRC2A, HNRNPC, ZC3H14, PPP1CB, NOL10, DCAF13, EIF3F, TBL3, U2AF1, DHX9, NIPSNAP2, MPHOSPH10, NCBP1, RCL1, THOC2, MRPS25, SARS2, MYO1B, UTP20, SLIRP, UPF1, HNRNPL, ADAR, ILF3, MAGOHB, TP53, SLX9, PA2G4, THOC5, RALY, SRSF3, FXR2, RPS18, IGF2BP1, RPL35A, RPS23, IGF2BP2, LRPPRC, EMG1, DDX18, NCBP2, EIF4B, PRPF19, RPL36, NOC4L, NOP2, PARP1, PRRC2C, DDX47, RPS2, CCT5, PHB2, CSDE1, RPS16, RBM22, DDX21, SLC25A5, PHF5A, H4C1, STAU1, RRP1B, WDR36, RPS19, RABL6, RPL31, SMC3, FUBP3, THOC1, RBM26, QKI, BYSL, EIF4E, AATF, IGF2BP3, SRRM2, MRPS23, PHRF1, XRN2, RPL13, PES1, IMP4, ZNF326, PABPC4, RPS27L, KHSRP, CHTOP, CCAR1, NBR1, SLC25A1, YLPM1, SRRT, NUCLEOLIN, RRP12, MRPS16, RPL22, H1-10, RPS27A, NCBP3, THRAP3, ZC3H11A, DHX16, SLTM, EIF3A, RPL32, NAT10, PDCD11, FBL, RPS25, EXOC2, CCDC124, KIF2A, SNW1, CPSF7, DAZAP1, DDX50, KHDRBS3, ZFR, RPRD2, RPF2, THOC7, HNRNPH1, NOS1AP, PUM1, NGDN, HNRNPA1, FXR1, RNPS1, MRPS34, LLPH, LENG8, WDR43, EIF3E, NOLC1, UTP25, CCAR2, SAFB2, CSTF2, UTP6, MATR3, SND1, HNRNPA2B1, LARP1, WDR46, HNRNPR, RPL6, BCLAF1, TJP1, NOP14
Column: 41598_2019_47552_MOESM3_ESM.xlsx-A-AATF_bona_fide_interactors-Unnamed_3
Caption: Since AATF had been associated with other nucleolar proteins before**2**  Suppl. Table 2

Genes (19): SLC25A5, WDR36, GTPBP4, LRPPRC, EMG1, RPL6, MRPS25, SLC25A1, RRP1B, RPS9, NUCLEOLIN, RPS27L, PPP1CB, EIF3A, SLIRP, RPL22, H4C1, RPL35A, DDX18
Column: 41598_2019_47552_MOESM3_ESM.xlsx-C-partially_RNA-dependent-Unnamed_2
Caption: Since AATF had been associated with other nucleolar proteins before**2**  Suppl. Table 2

Genes (139): CCT5, CCAR2, RRP12, NOL10, THOC2, RPS27L, RBM10, THRAP3, LRPPRC, PUM1, SARS2, EIF4B, SNW1, ZC3H11A, RBM26, RPS25, MPHOSPH10, SLIRP, PES1, NUCLEOLIN, KHSRP, PARP1, NOP14, CCDC124, LLPH, CSTF2, PRRC2A, NCBP2, RPL36, RSL1D1, HNRNPH1, THOC5, UTP14A, RPS27A, RPL32, YLPM1, PRRC2C, WDR36, EIF3F, NBR1, DCAF13, SLTM, ILF3, RPL31, MRPS23, CSDE1, ZC3H14, DHX16, IGF2BP1, NOP2, PHRF1, RPS23, RALY, IGF2BP3, NCBP3, IMP4, U2AF1, RPL8, HNRNPA1, TP53, QKI, DDX47, MAGOHB, UTP6, RPS20, EIF3A, DAZAP1, RPRD2, MATR3, DHX9, RPS16, RPL13, RPS18, NCBP1, SRRT, FUBP3, PABPC4, XRN2, NGDN, RPL6, AATF, DDX50, ZNF326, THOC1, SAFB2, H1-10, RPS2, RPS19, UTP20, WDR43, PA2G4, H4C1, NOL6, PHB2, SLX9, HNRNPR, FXR2, RBM22, BCLAF1, RCL1, NOLC1, ADAR, EIF3E, RNPS1, MRPS25, RRP1B, LENG8, SRSF3, SMC3, MYO1B, LARP1, CCAR1, SLC25A5, SND1, RPS9, MRPS16, PDCD11, PRPF19, EIF4E, RPL22, NOS1AP, NIPSNAP2, FXR1, PHF5A, GTPBP4, RPL13A, NAT10, NOC4L, HNRNPC, MRPS34, KIF2A, UPF1, HNRNPA2B1, RPL35A, HNRNPL, BYSL, IGF2BP2, DDX21, FBL
Column: 41598_2019_47552_MOESM3_ESM.xlsx-D-partially_non_RNA-dependent-Unnamed_3
Caption: Since AATF had been associated with other nucleolar proteins before**2**  Suppl. Table 2

Genes (88): MRPS34, THRAP3, PRRC2A, FXR2, SAFB2, FUBP3, IGF2BP2, SMC3, YLPM1, U2AF1, RPS16, PHF5A, HNRNPA1, PRRC2C, ADAR, MRPS16, RPS20, NCBP2, RPS19, PABPC4, RPS18, RPRD2, RBM10, SLX9, FBL, NBR1, MYO1B, NCBP3, MATR3, THOC5, RSL1D1, NAT10, LARP1, HNRNPC, SRSF3, PUM1, NIPSNAP2, NGDN, RCL1, FXR1, EIF3F, MRPS23, MPHOSPH10, DDX50, RPS2, IGF2BP1, CSTF2, PARP1, IMP4, RRP12, SARS2, RRP1B, NOL10, EIF3E, XRN2, CCAR1, AATF, BYSL, NOL6, EIF3A, DHX9, HNRNPR, HNRNPA2B1, EIF4B, UTP14A, ILF3, KHSRP, RNPS1, SNW1, DDX47, ZC3H11A, HNRNPL, CCAR2, BCLAF1, PRPF19, IGF2BP3, PHRF1, DCAF13, RBM26, NOS1AP, CCDC124, RALY, THOC1, SRRT, LENG8, NOC4L, DDX21, UTP20
Column: 41598_2019_47552_MOESM3_ESM.xlsx-E-non_RNA-dependent-Unnamed_2
Caption: Since AATF had been associated with other nucleolar proteins before**2**  Suppl. Table 2

Genes (99): DDX50, LRPPRC, WDR43, EIF4B, NOP2, ZC3H11A, SRSF3, CSTF2, PRRC2A, AATF, KHSRP, RPS16, HNRNPA2B1, RPL13A, FXR1, NOC4L, RCL1, U2AF1, NOL6, NOL10, DAZAP1, IMP4, UTP14A, RRP12, LLPH, PDCD11, NUCLEOLIN, UPF1, RPL31, NAT10, RNPS1, RPF2, BYSL, UTP20, EMG1, NOLC1, UTP25, RPL22, RRP1B, PARP1, THRAP3, DDX18, EIF3A, MATR3, RPS18, RPS19, RBM22, HNRNPH1, PA2G4, FBL, WDR46, SND1, IGF2BP2, FUBP3, DDX47, SAFB2, XRN2, DHX9, RPS2, GTPBP4, PUM1, PRRC2C, BCLAF1, WDR36, CSDE1, CCAR2, RPS23, RPL8, RALY, ZC3H14, HNRNPR, HNRNPC, NGDN, RPS9, ADAR, HNRNPA1, MRPS23, RPS20, RPL13, STAU1, SLIRP, RSL1D1, DCAF13, NOP14, ZNF326, ILF3, SLTM, LARP1, DDX21, PES1, RBM10, FXR2, IGF2BP3, RPL6, PABPC4, HNRNPL, RPL35A, ZFR, MPHOSPH10
Column: 41598_2019_47552_MOESM3_ESM.xlsx-F-AATF_bona_fide_int_vs_Pineiro-Unnamed_2
Caption: Since AATF had been associated with other nucleolar proteins before**2**  Suppl. Table 2

Genes (105): KHSRP, PA2G4, WDR46, BCLAF1, DDX47, RPS16, MRPS23, PUM1, HNRNPA2B1, UTP20, RRP1B, HNRNPL, RPS20, RPS10, SND1, RPL22, HNRNPUL2, RRP12, SRSF3, FUBP3, PRRC2A, PDCD11, RPS9, PES1, SLTM, UTP14A, RCL1, RPL13A, LARP1, NOL10, NOP2, IMP4, RBM22, IGF2BP2, DAZAP1, UPF1, GTPBP4, NOC4L, LLPH, RPS2, NGDN, RALY, DCAF13, ZFR, LRPPRC, PCBP2, RPS18, STAU1, RPL6, RBM10, SAFB2, EMG1, NOP14, PABPC4, ADAR, RSL1D1, RPF2, RPS23, NAT10, MBNL1, PARP1, MPHOSPH10, PABPC1, RPL31, HNRNPC, EIF4B, NOLC1, HNRNPH1, DDX50, ZC3H11A, HNRNPA1, FXR1, FBL, BYSL, RPL8, CSDE1, PRRC2C, FXR2, RNPS1, CCAR2, RPL13, HNRNPR, CSTF2, DDX21, IGF2BP3, AATF, ZC3H14, ZNF326, MATR3, RPS19, DDX18, WDR36, UTP25, ILF3, NUCLEOLIN, RPL26, RPL35A, EIF3A, SLIRP, THRAP3, NOL6, U2AF1, XRN2, WDR43, DHX9
Column: 41598_2019_47552_MOESM3_ESM.xlsx-F-AATF_bona_fide_int_vs_Pineiro-Unnamed_10
Caption: Since AATF had been associated with other nucleolar proteins before**2**  Suppl. Table 2

Paper: PMC6667500 (part 2 of 2)
